Paper: PMC10803041
Gene lists read by software from the paper's tables and supplementary files (Rummagene). Names were converted to human gene symbols, whatever the organism studied; row order is not kept.

Column: elife-86204-supp1.xlsx-RT-PCR_primers-Target
Genes (6): RIGI, GAPDH, NOS3, ICAM1, TUG1, VCAM1

Column: elife-86204-supp2.xlsx-Bulk_-_Snc-KD_in_HT-gene_name
Genes (700): CDH24, SHISA2, SEMA3F, PDSS1, MCM3, BACH2, C8orf82, LRP1, PIK3IP1, CSF1, CPAMD8, PAN2, ABCA6, CYP51A1, VPS13B, RALGAPA2, KIF11, CYP1A1, TOP2A, PAQR3, AHR, RSPO3, P2RX4, EVI5L, HMCN1, EBI3, PAPPA2, PRR11, PTAFR, TTC1, GPATCH11, IQGAP3, IFI35, NFIA, C1RL, DHX58, UBE2C, SPAG5, RELN, BAG2, RTKN, HAUS6, MAP2, APH1B, DRAXIN, SMC4, SCD, INTS6L, ODC1, C18orf54, MRC2, CNKSR3, GPRIN3, PPM1D, H2AZ1, TNKS, TMOD2, PRKD1, TBCK, MCM4, GTSE1, PLD1, DRP2, CHN1, SDK1, TIPARP, TLE4, ECI2, CYB5D1, TCTN1, COQ2, RFC3, RAI2, ABCA9, PSEN2, GINS4, PARD3B, MLLT3, SCN8A, IGF1R, SEMA7A, F2RL3, PHLDA1, IL18R1, HMGB2, LMLN, SLC37A1, NTSR1, PCDH9, UBD, ISG20, STEAP1, FAM177B, KIT, MGST2, DHCR24, SEMA6C, CEP78, NIPAL2, CENPK, THEMIS2, FLNC, APOL3, PTGIS, FAR2, ABCA5, ARPIN, MDK, CTSO, SYNGR3, DEPDC1, KLF4, DDIT4L, HSPD1, DNAJB5, ADGRA3, RFC5, MYCL, SLC66A3, IL17RC, KIFC1, PLLP, NUP35, UBLCP1, HDAC11, PCDHGB7, LTBP4, SMIM29, GBP2, DUSP5, BUB1B, KIF20A, MAPK8, PTPN22, CDCA2, KIF18B, HMGCL, UBASH3B, RASA1, MTR, PDSS2, PDGFD, MRPS6, KRT18, ACE, RFWD3, TMEM268, KIF7, RGS20, TTK, PIGC, CKAP2L, CX3CL1, MX2, MGP, RACGAP1, OSBP2, CORO1C, ERRFI1, SHC2, RPL22L1, COL27A1, IER2, SQOR, USP54, POLQ, RAB3B, DHRS3, RNF180, ZNF704, PCNX2, ATAD5, TRIB2, P2RY1, EFHD2, BUB1, NCAPH, PDE6D, ORC1, HAPLN3, FEN1, FKBP5, ALDH1A1, FAM124B, RARB, JMJD1C, NDC80, SIRPB2, TNFRSF9, EXOC3L1, PLTP, DDR1, C6orf58, MAN2B1, BRCA2, TAPBP, NEB, SLC7A2, LAPTM5, PAM, KLHL2, TCIM, GLA, ARHGEF26, EFNA1, C1orf115, ADGRA2, SVIP, GSN, NUSAP1, TMEM120A, HOMEZ, CEP55, MALL, SLC7A7, FBXL13, FCGRT, NCAPG, KIF4A, SMAGP, SGCE, BIRC5, PSMB9, ANKIB1, RAI14, TMPO, KIF18A, MGST1, IDI1, INTS13, SELE, MAD2L1, ZER1, SLC25A10, SLCO5A1, DPP4, PCDH17, LTB, FRMD3, PHF21A, C15orf62, SLC15A3, SPAG16, FUCA1, SPC25, EFEMP2, CDCA8, CCNB1, CSRP1, PCDH12, SAT1, MAF, SH3TC1, CEBPD, RASSF3, CDCP1, MCM5, SOCS3, NBEA, LIMA1, CDC25A, GINS1, ICA1L, CHSY3, DHRS12, TIMM21, PPP1R26, ADAMTS4, ECHDC2, COL6A1, CXCL11, TUBB4B, PRKX, SESTD1, DEPDC1B, AURKB, UNC93B1, NCOA7, HEXD, VCAM1, PCDHGB5, CEP112, STOM, DGLUCY, FBXL17, SAMD14, GLIPR1, ACER2, ITGA6, MMD, NLGN2, PTGFRN, CTSB, LTBP3, TK1, TRIP13, RANBP17, HMGN2, HFE, NALF1, SKA3, BCKDHB, CDC6, TNFAIP2, P4HA3, CENPV, BBS1, CLIP3, ERC2, MYO18A, CDC25C, LAMA5, ZMAT1, SAMD9L, DNASE2, KNL1, CCDC77, CXCL10, DBF4, LIPA, LYAR, MIMS1, ZC2HC1A, TAP1, GALC, TMCC2, ERCC6L, TYMS, DLGAP5, NDC1, PCDHGA11, EPB41L5, NIPSNAP1, EPHA7, SACK1D, MSI2, ING2, SRPX2, PRCP, CENPF, GCA, ORC6, ANO9, INPP1, PROS1, LCP1, STK3, THSD4, SOX18, MAP3K7CL, BBS9, STIL, CCDC136, FMN1, IRF1, GLI3, RASGRF2, CENPE, THBS3, PANX2, SMYD2, RASSF8, DNAJC4, RDH10, ANLN, CD24, STAT2, CPT1C, TFB1M, TRAF1, HMMR, GBP5, RECQL5, CEP83, PLK4, RASA4, ATF3, IMMP2L, HLX, PBK, FBXO38, RASA4B, PCLAF, ZNF862, CFAP54, CCDC191, ICAM2, HIP1, RAB40B, PPP1R9A, CALCRL, ZFHX2, ARHGEF40, TMEM88, TM4SF18, MAGI2, KIF2C, CD274, LPXN, RTTN, CUTC, PIK3CG, NTM, MMP10, CPE, AP1G2, RAD18, STK17B, PSMB8, PRC1, CDK1, FAM111B, CSE1L, ABTB1, SUV39H2, TRMU, SLC4A8, WWC1, PLA2G4A, NQO1, KCTD12, EIF4E3, SMPDL3A, YAE1, NHERF2, HASPIN, PTCHD4, ASF1B, MAP3K4, HJURP, CCNA2, PDCD4, ACAT2, TACC3, NUF2, CD69, LFNG, BGN, TUSC3, TTC28, GFOD1, MAN2B2, ME3, HTR1B, CYBRD1, CENPI, CDK19, SMTN, ATP11A, CFAP410, PRDM1, RBMS3, PRICKLE1, GRPEL2, SLIT2, CTSF, PLVAP, SHCBP1, TNFSF18, UNC5B, ENOX2, SSR3, NEK11, KIF20B, FAM193A, PCDHGB4, ABCD3, TIMP1, OBSL1, ADAMTS9, CTSK, TSHZ3, RGS4, LOC102723996, FABP5, CLSPN, RYK, MYO6, LRRC4, PPM1H, MPV17, ZC2HC1C, MAGED4, EBP, SGO2, SERINC1, DTNA, MCM8, ROBO3, CRACD, DLL4, ALDH6A1, MEGF8, NF1, ZWINT, TBC1D5, TRIB3, FSD1L, GLRX, NCSTN, TRANK1, ST6GAL1, IFT27, MELK, AURKA, PRR29, HSPA4L, PDGFB, MMRN2, AFG1L, CCL2, ZC3H7B, PPDPF, GPRC5A, STK36, PLA2G4C, IGFBP7, MPP4, RPS6KL1, TSPYL4, ZBED6, XRCC2, HLA-F, MINAR1, TOX2, CPAP, PALD1, MKI67, ZNF146, DNPH1, LRRC8B, HES2, TRPV4, TNFRSF10A, UBA7, ST8SIA6, TPX2, CEP20, PIK3R1, HID1, CWC27, TMEM158, MBD5, APLF, NRGN, CDCA5, DUSP4, UBE2L6, NOP58, ZFP90, BRIP1, ADAMTS1, HDAC9, POU6F1, MED26, ADCY4, SMARCA1, ESPL1, SAMD12, ERMAP, TFPI, THSD1, NAALADL2, TUBB3, STC1, CENPO, ARMC9, HEMK1, DEPP1, BMERB1, CERCAM, TMEM35B, NCEH1, ICAM1, FAM117B, STARD9, ADGRG6, RIN1, PLCB1, TRPM4, CSTPP1, DTL, GAA, CSF2, KIF14, EFNB2, MIS12, CKS2, SLC35H1, PLP2, ADAM8, RNF152, TCF7, TMEM170B, KRT19, EPB41L1, PLIN2, ACP6, TOMM40, KLF2, CCDC106, PARPBP, CBLN3, SERPIND1, OCLN, TRAF3IP2, SNTB1, MYH10, P2RY2, COPZ2, TNFSF10, CHAF1A, NUDT15, IL4I1, LRP4, SLC2A10, CDC20, ADD3, ECT2, INKA2, MEGF6, PATJ, LGALS9, ASPM, MAP3K1, FOXM1, ARHGAP11A, PURG, GGT5, DNAH5, LDHA, PTPRK, ADGRL2, GSAP, ATP6V1A, CSGALNACT1, SOD2, NCAPG2, ZNF114, B3GLCT, SIPA1L2, NAGLU, THBD, SKA1, BST1, GPR137B, CKS1B, PTTG1, IL1R1, BCAS3, LEPR, EVC, TLE2, ELAPOR2, SMAD6, MEDAG, NT5E, FAS, C4orf46, CADM4, PDE5A, VNN1, USP40, PPM1K, RRM2, ZNF362, PARP10, DOCK1, NACAD, LMO7, CTBS, PSMC3IP, CFB, GPC5, ALPK1, PCDHGA4, KIF23, RIGI, ATAD2, TCF19, SNRNP25, SMIM14, ETNK2, THSD7A, MYBL1, PLK1, DZIP1, PRR16, MYBL2, SULT1B1, PLCB4, RABEPK, KCNJ2, DNAJC9, COLEC12, NEK2, NKX3-1, HDAC6, NDRG1, RND1

Column: elife-86204-supp2.xlsx-Bulk_-_Snc-KD_in_NM-gene_name
Genes (222): IL1RAPL1, THSD4, ITPK1, TRPM4, MIMS1, MAFB, MDK, DHCR24, TNKS, DRAXIN, ITM2A, FAM124B, ANKRD18B, USHBP1, PCDHGB7, CXCL1, IGFBP7, OAS2, C15orf62, CXCL2, ICAM1, PRDM1, TM4SF18, EVC, SLC45A1, ST6GALNAC3, RELN, HDAC9, SAMSN1, KCNJ2, RABEPK, ACER2, MYO15B, CPM, ENOX2, SPINK1, RYK, CCDC91, FBXL7, B9D1, PPM1D, IFI44L, SLCO5A1, TUSC3, FMNL1, IFIT1, PLCB1, EPHA7, SLC40A1, GKAP1, IFI6, LPL, CEACAM1, CTHRC1, KLF5, UBE2L6, COXFA4L3, AIF1L, P2RY1, LRMDA, CXCL8, APH1B, TRAF4, PSMB9, PCK2, CTSK, RBM25, SLC9B1, PCDH17, PAM, MSI2, TBCK, RAB3B, ABCA9, ACYP2, IMMP2L, RCSD1, PLA2R1, FBXL13, ZBTB20, DDIT4L, PLA2G4C, PHGDH, AFF3, NATD1, TCTN1, SHC2, CLIP3, POU2F2, LIMA1, ICA1L, INKA2, LFNG, MMP25, LRRC8B, F2RL3, DNER, EPSTI1, MAGI2, C1RL, ACSF2, IFI27, NTS, MX2, PAPPA2, HTN1, ME3, GRPEL2, RGS20, SLC24A1, BMPR1B, ZMAT1, RASSF3, PLVAP, PLCB4, DNAH5, ODC1, QRICH2, TTC29, EXOC3L2, NEK11, CSF2, BMF, ADCY4, SHISA2, GAA, BCL2L11, CNN3, ALPK1, APLF, CD24, EVI5L, PI16, KCNT2, FBXL17, TMEM273, KCTD16, H1-5, RASA4, ZNF114, NPTX1, CHSY3, TGFA, ZNF850, NFIA, UBA7, NALF1, CEP20, CKB, ABHD8, KCTD12, PHF21A, CWC27, IFIT3, PRICKLE2, ZNF704, GADL1, GNG2, PAQR3, PARP8, IRF5, CDKN2B, RASEF, APOL4, CXCL11, IFI35, HS6ST2, LRRIQ1, TSPAN18, AOX1, PDSS2, CSF3, IGFBP3, TENT5B, TLE4, COLEC12, GPRC5B, BIRC3, XAF1, LCP1, ANK2, BCAS3, TRIB2, TLR4, MSC, SLAMF7, TOX2, PKP2, IFITM1, OBSL1, ECHDC2, CRACD, MCTP1, CCDC136, MAP2, DRC8, CXCL10, NCSTN, LRRC4, OSBPL10, APOL1, SPMIP4, BBS9, CCDC159, NDRG1, CD300LB, PI3, NTM, ARRDC3, HS6ST3, RALGAPA2, EFNB2, ADGRA3, ABCA6, LPIN3, CYP1A1, C2orf92, FAR2, FAM193A, VWCE, COLEC10, RIGI

Column: elife-86204-supp2.xlsx-Bulk_-_Snc-OE-gene_name
Genes (380): CD69, CYP26B1, XAF1, CXCL1, TGFA, VIPR1, ASIC3, COL1A2, RGS7, LDB2, EPSTI1, RIBC2, CHPF, AWAT2, SEMA3G, ACP5, ABCA4, NOTCH4, KLK14, CSF3, SCUBE1, VNN1, NEURL3, IFITM1, SOD2, GIMAP4, ZDHHC11, PIK3R3, XRCC2, POSTN, KCNT2, AIF1L, KIAA0040, PDE1C, ASIC1, SH3TC2, SYT16, ACE, IRAG1, TMIE, H2BC5, CSF2, PAPPA, DCN, APOB, OAS1, PDE3A, ADGRE5, TNFRSF9, ADAMTS18, GPC5, TNC, ACHE, ACOX2, UCP2, KLHDC7B, ENKUR, PSMB9, GIMAP8, NPR1, TRIP13, RHAG, PRSS2, MYCN, LYVE1, PCBP3, CCL2, EMCN, HORMAD1, ALOX5AP, ABCG2, CIT, PCDH10, A2M, MX2, IFI6, SSTR5, HMX3, CCBE1, PTPN22, OASL, OLFML2B, ABCA1, CLDN7, DIPK2B, EXPH5, MAP2K6, NR5A2, CRYBG1, TNFAIP3, TRAF1, KCNN4, ARHGAP28, SULT1C4, COL3A1, ABCA6, KIF26A, ATF3, NEURL1B, TMT1A, CCM2L, ABCA9, AK5, CPXM1, IFITM10, SPINK1, CCL20, PIK3C2B, ERCC6L, PHEX, IL7R, BCL2L11, LCN1, SERPINE2, GARIN1B, COLEC12, ACSM3, TNFSF10, CASP12, IFI27, ITGA11, RAB27B, TMEFF1, EPHA5, EHF, KCNK2, ANKFN1, SCN10A, CD200, CD36, CPA3, PCDH18, LIMCH1, STC2, LAMA1, C20orf204, CPED1, CD34, KLF11, MSC, RELN, GNG2, RAB17, SOX18, GLI2, CHST1, ZNF366, HTR2B, GIMAP7, MS4A6A, IL20RB, SNCB, ACKR4, SYNGR3, HLA-F, STON2, GJA4, LCP1, CREB3L1, EN2, TGFB2, AUNIP, GPRIN3, SLC7A2, CXCL3, SUCNR1, OAS3, RASSF2, SNTG1, MLIP, SEZ6L2, EPHB6, BIRC3, S100P, E2F8, MYO5C, AQP1, IL6, SPTA1, SLC22A31, NEK10, IL13RA2, SETBP1, RELB, CXCL10, ADGRF5, TMEM71, PIEZO2, AFAP1L1, B3GALT5, SPINT1, LUM, RNF125, DLL4, CEBPD, NLRP12, ASNS, IL34, CCDC178, IGFBP5, INHBA, CCL14, MEF2C, ITGA10, TYMP, PLPPR1, BEX2, FRMD3, WWC1, C3, ACP7, CLEC4M, PODN, RSPO3, ALOXE3, COL14A1, DAPK2, GUCY1A1, CLDN1, TXNIP, CXCL8, HGFAC, SFXN2, PALD1, BCL2A1, PCDH19, KYNU, FILIP1, EFNB3, IFIH1, FOLR3, HLA-B, PCDH15, ISL2, SESN3, RRAGD, AOX1, KIT, WBP2NL, FAM107A, CGNL1, THSD7A, ELMOD1, ACSM1, NFKB2, DCLK3, IFI44, EBI3, CXCL2, ADAMTS16, CACNG6, FAM163A, CHST15, ARHGAP11B, PIF1, RAB39B, GUCY1A2, DOK6, LHX6, SELENBP1, SLC7A8, CFB, KCNK3, SELE, DCDC2C, CAV1, RCAN2, TNIP3, MGAT4C, SPX, NPTX1, GGT5, BDNF, ICAM1, PKD1L1, ANK2, SELL, COXFA4L3, MRAP2, NIBAN1, C6orf141, CEACAM21, NTSR1, LUZP2, PDGFRL, SLC22A15, OAS2, SLC34A3, PSD4, MX1, RAB33A, ERFE, PEG10, LGALS3BP, IL36B, CXCL5, RNF144A, CXCL6, HIF3A, IRS1, CNTNAP3C, SLC16A9, ULBP1, MARCHF4, H2BC12L, LIF, IFIT1, CREG2, KLRG1, TSPAN18, DRAXIN, HID1, GIPC2, CALCRL, RP1, KCNF1, ASPHD1, CHRNA1, GBP5, KIF1A, VAT1L, ISG15, C5AR1, PRND, RGS9, APOL4, TSLP, IL1B, ARL14EPL, RLN2, PPP1R16B, TM4SF18, CD24, UNC5A, DACH1, KRTAP5-1, ORC1, ABCA8, SNAPC1, C6orf132, SLC6A13, KCTD16, TNR, IFI44L, KLK6, TENM4, ANGPT2, LAMP3, KRT19, MMRN1, MYO7A, FCMR, TSPAN13, RRAD, PARP8, ARL11, PTPRR, RFX8, SLC44A3, DNAH8, IRF7, COL24A1, LPAR5, CNTNAP3, TMC1, ARRDC4, CXCL11, MAF, H2BC26, LXN, ITGBL1, MGP, C1S, OLAH, H2BC12, RGS7BP, MYRIP, NDUFA3, SLC22A25, AOC3

Column: elife-86204-supp2.xlsx-snRNA-seq_Snc-KD_in_HT-gene_name
Genes (368): ADAMTS9, NCOA7, FBXL7, MARCHF4, PAPPA, EFNA1, SP100, FBXL17, CAV1, RUNX1, CHSY3, GPC5, GULP1, DIAPH2, PREX1, DIAPH3, RGS5, VCL, GATAD2A, NRXN3, RELN, PARP14, OAS3, CSE1L, KCND2, MDM2, MT-ND4, RAB3B, NEK7, HP1BP3, NALF1, RAPGEF5, FIGN, LMO7, CDH11, PLA2R1, EIF2AK2, PDE3A, CCSER1, CXCL8, ANLN, SHFL, IGFBP7, ARHGAP23, MMP1, CRMP1, WWTR1, PLSCR1, MT-ND4L, PLD1, ZC3HAV1, ASAP1, PODXL, TOX2, INSYN2B, ANKRD1, FAR2, PRIM2, SNCAIP, ERGIC1, ZC2HC1A, PTCHD4, KNL1, VPS13C, CARD11, SYT14, NRG1, SAMHD1, FOXP1, PDE4D, NEK11, CIT, CENPP, MAPK14, ABCA6, B2M, MYEOV, DDX60L, PFN1, F2RL1, SDK1, HERC6, CAPN2, SAMD12, TDRD7, SAMD9L, CD69, MAP3K1, MT-ND2, MYSM1, TMSB4X, RAI14, PRAG1, SHC3, HNRNPDL, CCDC138, CLIC4, HK1, PDGFB, ZC3H3, SULT1B1, UAP1, UBASH3B, KITLG, NAALADL2, FLRT2, SND1, SOX5, RNF213, CAV2, DACH1, CEP112, P4HB, COL13A1, RIGI, RASSF8, AHNAK, NOX4, CCN1, PRICKLE1, LRRC49, CTSS, CBFB, SOD2, CD44, ADGRL2, SHLD2, FOSL1, TNFRSF10B, RAB13, GLI3, DTNA, TOX, ADGRG6, COLEC12, POLA1, CCN2, MT-ATP8, LTB, STK32B, COL25A1, EEF1A1, KIF20B, PLOD2, RTN3, LRIG3, MCTP1, MAPK10, BCL2L1, PLXNA4, ELF2, IFI44L, NCEH1, TGM2, THBS1, FBLIM1, CD55, MYH9, IFIH1, FBN2, PDE4B, PLA2G4C, PRELID2, MAMDC2, UACA, TBC1D2, INSYN2A, CALR, TUBB6, MELK, AUTS2, LRMDA, HLA-E, RAD51B, THSD7A, DGLUCY, MBD5, PAM, MYO6, TRIM56, SLC44A5, PTPRK, CLDN14, MGAT5, IL1RAPL1, RTN4, NR3C2, SRPX2, MMP10, MT-ND3, DDX5, LRRFIP2, GBE1, PSAP, PHF21A, FABP5, HRH1, LIMK2, GLCE, SLC7A2, TNKS, PTPRE, FTH1, PNPT1, SERPINE1, TRIM25, SLF1, PRSS23, CD59, GASK1B, MAGI2, UBE2K, TRIM22, TRIM14, COL12A1, IFI27, TMEM144, IGF1R, SAMD5, SORBS2, GRN, TMEM120B, RCOR1, PLAT, CORO1C, CCL2, RANBP17, RASA1, TLE4, STAT1, JAK1, ICAM1, CTHRC1, PLEKHG1, CEP128, OAS1, AHNAK2, SEMA6D, CALCRL, C1orf21, PLCB4, ADAR, SAT1, WSB1, MT-ND1, MICAL2, EDIL3, USP18, ACTB, RORA, IQCJ-SCHIP1, EPSTI1, RASSF3, GALNT13, LMBR1, DHRS3, SLC4A8, CLDN11, RARB, PLCL1, PLCB1, AGRN, CXCL1, ANKRD11, SQSTM1, TSC22D2, CENPE, WWOX, MMP14, ECT2, ABCA9, GPRC5A, HSP90B1, SH3TC1, TMSB10, CLMB, RNF149, LAMA2, TMED9, RALA, IFI6, CHN1, HDAC9, XAF1, CFAP54, PARP12, CDH2, CXCL2, ITPRID2, ENO4, PARP9, TXNDC5, NID2, ABCC4, LTBP1, ME1, RASGRP3, ZBTB20, FBXL13, TRAM2, DOCK1, STARD13, UBE2D2, WARS1, FAM219A, DENND2B, ST6GAL1, MAPKBP1, TNFAIP2, NFIA, IMMP2L, CAB39, GRB14, PLSCR4, SLIT2, SUMF1, TBCD, HLA-B, ITGAV, TFPI2, GLIS3, AXL, CTSB, RTTN, EFEMP1, COL8A1, PTGS2, RBMS3, TXNRD1, LRRFIP1, VCAM1, FRAS1, SP110, ANKIB1, DDX60, BCAS3, CDH13, ADGRA3, TSPAN5, DPYD, CPQ, MX1, NVL, RASGRF2, INPP4B, ZC3H7B, XRN1, CNKSR3, IL7, NBEA, USP31, TLL1, DPH6, FHIT, ISG15, LUZP1, PWWP2A, ADD3, BST2, IFI44, ABI3BP, CCBE1, ANKRD55, STAT2, RRAS2, ZSWIM6, BBS9, TNIK

Column: elife-86204-supp2.xlsx-scRNA-seq_Snc-KD_in_HT-gene_name
Genes (306): FAR2, OAS3, RALA, PLA2R1, CAPN2, TPM4, TRIO, PLAT, PROCR, NUCLEOLIN, EIF2AK2, HMGN1, PTX3, MDK, ANKIB1, CAV1, MCTP1, ICAM1, TMSB4X, PLSCR1, TGM2, BMP6, PSMD12, TUBB4B, SOX18, LY6E, PA2G4, DTX3L, CST3, YWHAZ, MMP10, MT-CO2, PLOD2, DDX21, CLSPN, ACTR3, IFI35, VWF, ARPC5, PHLDA2, HLA-A, CENPF, PTGR1, EIF5A, ANKRD1, RPL41, ZNFX1, ODC1, CXCL11, HERC6, SP110, IFI27, PTGES3, CTSK, B2M, MYO6, KITLG, RIN2, SLIT2, DDX60L, NRXN3, TPM3, PLD1, TMEM158, PAM, PRCP, RPL24, OAS1, RSL1D1, IRF7, CKS2, IGF1R, NALF1, UBE2L6, SH3D19, PLA2G4C, DOCK1, MACF1, TPX2, PPM1G, IFIT1, PRSS23, RHOB, FOXO1, MX1, IER2, IFITM3, NEK7, CST1, PHF21A, DAAM1, NPM1, CCL2, TLL1, SOX4, PLA2G4A, PPDPF, IGFBP7, PSMB9, FNDC3B, GBP4, SH3BGRL3, ISG15, CTHRC1, FTH1, MT-CO1, TLE4, OAS2, CXCL6, RANBP17, CDC37, STAT1, CHORDC1, CXCL2, SQSTM1, CTSB, RPS19BP1, DKK1, DLGAP5, SMAD3, TOP2A, SLC7A2, S100A10, LIMS1, SVIL, ZEB1, SERBP1, FABP4, H4C3, RASSF3, RAI14, MAGI2, ADAR, FBXL7, HLA-B, EBNA1BP2, LIMA1, USP18, LMO7, GNG11, IFIT5, TAPBP, RNF213, DEK, BZW1, NFIA, COL8A1, SRPX2, HNRNPA3, PARP14, PLCB1, HSPH1, IFI44L, SHFL, MT-CYB, ZBTB20, IFI27L2, HSPE1, ARPC5L, ST6GAL1, RFK, TUBB6, IFIH1, YWHAH, FLRT2, SELE, HSPG2, SAMD9, SULT1B1, MAST4, IFI16, PCDH10, PLCG2, CNN3, PODXL, MCAM, SSR3, CXCL1, TCF4, LRRFIP2, APLN, IL32, ITPRID2, HLA-C, ZC3H7B, RORA, ADGRA3, IFI44, SOX7, ANXA1, HSPD1, CFAP54, ITGAV, LRMDA, EEF1B2, RIGI, KLF2, TXNRD1, EPSTI1, DHRS3, PDE4B, CALM2, EDN1, SP100, PHF19, MKI67, DDX60, SBDS, TRAF1, APBB2, RPS10, ZNF618, THSD4, CCT4, HSP90AB1, RASSF8, IER3, TNFRSF12A, SET, PTGS2, LDHA, ATP6V1A, RAB3B, SOD2, PTPRK, ADGRL2, RGS4, CCT5, ETV6, HNRNPAB, C1QBP, DIPK2B, PSME1, FOXP1, MT-CO3, CENPE, SNX3, TUBA1C, UBE2S, PECAM1, SPOCK1, IFIT3, ISG20, ACTG1, IL4I1, DIAPH3, PRICKLE1, CAP1, SAMD9L, PSME2, SLC7A11, SLFN5, KRT18, FABP5, TOMM40, EFEMP1, CDV3, ECE1, SAMD12, DDX3X, EFHD2, NHERF2, HELZ2, TNFSF10, DNAJC9, CD59, NCOA7, MT-ND3, LYPD1, ADD3, XAF1, H2AZ1, HDAC9, RAN, ECI2, TAP1, PARP9, CCT6A, SRM, IFI6, YBX3, TXNRD2, WARS1, MRPL17, GLCE, LAP3, PDGFB, CXCL8, SAT1, AKAP12, WWTR1, SAMHD1, CSRP1, CCNB1, UAP1, TOX, JAK1, VCAM1, YES1, DEF8, FHIT, TMPO, BST2, LTB, H1-5, CDH11
